Paper: PMC8868493
Source: Rummagene, which extracts columns of genes from supplementary tables. Genes are given as human symbols even where the study used another organism, and not in the table's order.

Column: v1.xml-Table_2-Gene
Genes (5): ATM, BRCA1, BRCA2, PALB2, RAD51C

Column: v1.xml-Table_3-Gene
Genes (12): ATM, BARD1, BRCA1, BRCA2, BRIP1, CHEK2, PALB2, PTEN, RAD50, RAD51C, RAD51D, TP53
